Paper: PMC11544350
Gene lists read by software from the paper's tables and supplementary files (Rummagene). Names were converted to human gene symbols, whatever the organism studied; row order is not kept.

Column: NIHMS2031309-supplement-1.pdf-19-Unnamed_1
Genes (13): CRY1 CTTNBP2 CPS1 DCD DEPDC1 DCDC1 DHPS CUL7 ACTB APC2 ARG1 DNAH10 CEP290
